Paper: PMC3251754
Source: Rummagene, which extracts columns of genes from supplementary tables. Genes are given as human symbols even where the study used another organism, and not in the table's order.

Column: v1.xml-Table_2-Unnamed_1; v1.xml-Table_4-Unnamed_1
Genes (7): MTCH2, MC4R, TMEM18, NEGR1, SH2B1, KCTD15, FTO
